Paper: PMC7980065
Gene lists read by software from the paper's tables and supplementary files (Rummagene). Names were converted to human gene symbols, whatever the organism studied; row order is not kept.

Column: mmc1.docx-1-Unnamed_0
Caption: Supplementary Material
Genes (10): C7, SUPT20H, C4A, C9, C5, C12orf57, PLAC8, C2, C6, C3
